Paper: PMC5594040
Gene lists read by software from the paper's tables and supplementary files (Rummagene). Names were converted to human gene symbols, whatever the organism studied; row order is not kept.

Column: 10434_2017_5963_MOESM1_ESM.docx-0-Gene
Caption: Supplementary material 1 (DOCX 59 kb)
Genes (47): APC ATM BAP1 BMPR1A BRCA1 BRCA2 BRIP1 CDC73 CDH1 CDK4 CDKN2A CHEK2 DICER1 EPCAM FH FLCN KIT MAX MEN1 MET MLH1 MSH2 MSH6 MUTYH NBN NF1 NF2 PALB2 PDGFRA PMS2 PRKAR1A PTCH1 PTEN RB1 RET SDHA SDHAF2 SDHB SDHC SDHD SMAD4 SMARCB1 STK11 TMEM127 TSC1 TSC2 WT1
